Gene lists read by software from the paper's tables and supplementary files (Rummagene). Names were converted to human gene symbols, whatever the organism studied; row order is not kept.

Genes (1910): AAK1 ABCA1 ABCA7 ABCE1 ABHD14B ABHD2 ABHD3 ABHD5 ABI1 ABI3 ABLIM1 ABTB1 ACAP1 ACAP2 ACOT9 ACOX1 ACSL1 ACSL4 ACTB ACTN1 ACTN4 ACTR2 ACTR3 ADA2 ADAM10 ADAM17 ADAM19 ADAM23 ADAM8 ADAP1 ADAP2 ADAR ADCY7 ADGRE2 ADGRE5 ADM ADPGK ADRB2 ADSL AFF4 AFTPH AGO4 AGTPBP1 AGTRAP AHR AIF1 AKIRIN2 AKNA AKT3 ALDH2 ALDH3B1 ALOX5 ALPK1 AMPD2 ANAPC16 ANK3 ANKRD28 ANKRD36 ANP32A ANP32B ANP32E ANPEP ANXA1 ANXA2 ANXA4 ANXA5 AOAH AP1S2 AP2A1 AP2S1 AP3M2 AP5B1 APAF1 APBB1IP APC APLP2 APMAP APOBEC3A APOBEC3G APOBR APOL6 APOLD1 APRT AQP3 AQP9 ARAP1 ARAP2 AREG ARHGAP15 ARHGAP25 ARHGAP26 ARHGAP27 ARHGAP30 ARHGAP4 ARHGAP5 ARHGEF2 ARHGEF40 ARID1A ARID3A ARID5B ARL4A ARL4C ARL5B ARL6IP5 ARL8B ARMH1 ARPC1B ARPC2 ARPC3 ARPC4 ARPC5 ARRB1 ARRB2 ARRDC3 ASAH1 ASAP1 ASGR1 ASXL1 ATF3 ATF6 ATG16L2 ATG2A ATG3 ATG7 ATOSB ATOX1 ATP11A ATP13A3 ATP2B1 ATP5MC2 ATP5MG ATP5PD ATP5PO ATP6AP1 ATP6V0A1 ATP6V0B ATP6V0C ATP6V0D1 ATP6V0E2 ATP6V1A ATP6V1B2 ATP8B2 ATXN7L3B AZI2 AZIN1 B4GALT5 BACH1 BASP1 BAZ1A BAZ2A BAZ2B BBLN BCAS2 BCL11A BCL11B BCL2 BCL2A1 BCL2L11 BCL3 BCL6 BEST1 BEX2 BEX3 BEX4 BEX5 BHLHE40 BICD2 BICDL1 BID BIN1 BIN2 BLOC1S1 BLOC1S4 BLTP1 BLTP3B BLVRA BLVRB BMP2K BNIP2 BNIP3L BOD1L1 BRD4 BRI3 BRIX1 BRWD3 BST1 BST2 BTF3 BTG1 BTG2 BTK BTN2A1 BTN2A2 C11orf21 C12orf57 C16orf54 C19orf38 C19orf53 C1QBP C1orf21 C3AR1 C5AR1 C6orf62 C9orf72 CA5B CACUL1 CALHM6 CALM1 CALM2 CALML4 CAMK1 CAMK1D CAMK4 CAMKK2 CAMLG CAND1 CAP1 CAPNS1 CAPZA1 CAPZA2 CARD16 CARD8 CASP1 CASP4 CAST CAT CBFA2T3 CBL CCDC167 CCDC50 CCDC59 CCDC66 CCDC69 CCDC88A CCDC88B CCL20 CCL3 CCL3L1 CCL4 CCL4L2 CCL5 CCND2 CCNG2 CCNI CCNL1 CCNY CCPG1 CCR1 CCR4 CCR7 CCRL2 CCSER2 CCT3 CD14 CD163 CD164 CD2 CD27 CD28 CD300A CD300E CD300LF CD302 CD33 CD36 CD3D CD3E CD3G CD40LG CD47 CD5 CD52 CD53 CD55 CD58 CD6 CD63 CD68 CD69 CD7 CD74 CD79B CD83 CD84 CD86 CD8A CD8B CD93 CD96 CD99 CDA CDC14A CDC42EP2 CDC42EP3 CDC42SE2 CDC50A CDK19 CDKN1A CDKN1B CDKN1C CEBPA CEBPB CEBPD CEBPZ CELF1 CELF2 CENPM CEP170 CEP63 CERT1 CFAP20 CFAP36 CFAP97 CFD CFLAR CFP CHD1 CHD9 CHMP4B CHP1 CHST15 CIB1 CIITA CIMAP1B CIRBP CIRSR CKAP4 CKLF CLEC12A CLEC2B CLEC2D CLEC4A CLEC4E CLEC7A CLIC1 CLIC4 CLIP1 CLN5 CLNS1A CLPP CLTA CLTC CMC1 CMIP CMPK1 CMPK2 CMTM6 CMTM8 CNOT6L CNPY3 COLGALT1 COMMD6 COMT COP1 COPS6 CORO1A CORO1B CORO1C COTL1 COX14 COX20 COX6C COX7A2 COX7C COXFA4 COXFA4L3 CPD CPEB2 CPEB4 CPPED1 CPQ CPVL CR1 CRBN CREB5 CREBBP CREG1 CREM CRIP1 CRIP2 CRK CSF1R CSF2RA CSF2RB CSF3R CSGALNACT1 CSGALNACT2 CSK CSNK1A1 CSRNP1 CST3 CST7 CSTA CTBP2 CTBS CTDSP1 CTNNA1 CTNNB1 CTSB CTSC CTSD CTSH CTSS CTSZ CUTA CUX1 CX3CR1 CXCL16 CXCL2 CXCL3 CXCL8 CXCR2 CXCR4 CXXC5 CYB5D1 CYB5R4 CYBA CYBB CYCS CYP1B1 CYRIA CYRIB CYTH4 DAD1 DAPK1 DAPP1 DAZAP2 DBI DBNL DDAH2 DDIT4 DDOST DDX17 DDX18 DDX24 DDX60 DDX60L DECR1 DENND10 DENND3 DENND5A DGKA DGKD DGLUCY DIAPH1 DIAPH2 DICER1 DIP2B DISC1 DMXL2 DNAAF1 DNAJB9 DNAJC1 DNAJC19 DNAJC5 DOCK11 DOCK2 DOCK5 DOCK8 DOK3 DPYD DPYSL2 DRAM1 DRAP1 DSE DSTN DTX3L DUSP1 DUSP16 DUSP2 DUSP22 DUSP3 DUSP6 DYNC1LI1 DYNLRB1 DYNLT1 DYRK1A DYSF E2F3 EAF1 EAF2 EDF1 EEF1A1 EEF1B2 EEF1D EEF1G EEF2 EEIG1 EEPD1 EFHD2 EGR1 EGR3 EHBP1L1 EHD1 EID1 EIF2AK2 EIF2S2 EIF3D EIF3E EIF3F EIF3H EIF3I EIF3K EIF3L EIF4A2 EIF4EBP1 EIF4G3 EIF5A EIF5B ELL EMB EMILIN2 EML4 ENTPD1 ENY2 EP300 EPB41L3 EPC1 EPHA4 EPN1 EPS15 EPSTI1 ERBIN EREG ERGIC1 ERH ERICH1 ERN1 ERP29 ERV3-1 ESRRA ETF1 ETS1 ETS2 ETV6 EVI2B EVI5 EVL EWSR1 EZR FAM107B FAM110A FAM120A FAM13A FAM162A FAM53C FAM8A1 FAM91A1 FAR1 FAU FBLN5 FBXL5 FBXW7 FCER1G FCGR1A FCGR2A FCGR3A FCGR3B FCGRT FCHO2 FCN1 FEM1C FERMT3 FES FFAR2 FGD2 FGD4 FGFBP2 FGL2 FGR FHIT FHL3 FKBP15 FKBP1A FKBP2 FLNA FLOT1 FLOT2 FLT3LG FMN1 FMNL1 FNDC3B FNIP1 FOLR3 FOS FOSB FOSL2 FOXO3 FPR1 FPR2 FRAT2 FRY FTH1 FTL FXYD1 FXYD5 FXYD7 FYB1 G0S2 G6PD GAA GAB2 GABARAP GADD45B GADD45GIP1 GAK GALNT1 GALT GAPT GARRE1 GAS7 GASK1B GATA3 GBP1 GBP2 GBP3 GBP4 GBP5 GCA GCC2 GCH1 GCNT4 GCSAM GDI2 GIMAP1 GIMAP5 GIMAP7 GK GLIPR1 GLIPR2 GLRX GLT1D1 GLUL GM2A GMIP GNAI2 GNAQ GNB1 GNB2 GNB4 GNG10 GNG5 GNLY GNPTAB GNS GPBAR1 GPCPD1 GPR132 GPR171 GPR183 GPR84 GPRIN3 GRAMD1A GRB2 GRINA GRK2 GRK3 GRN GSAP GSN GSPT1 GSTK1 GSTO1 GSTP1 GTF2B GTF2I GTF3A GYPC GZMA GZMB GZMH H1-10 H1-2 H1-3 H3-3A H3-3B H4C3 HAPSTR1 HAUS3 HAVCR2 HAX1 HCAR2 HCAR3 HCK HCLS1 HDAC9 HDGF HELB HELZ HELZ2 HERC5 HES1 HES4 HEXB HHEX HIF1A HINT1 HIPK3 HIVEP1 HK3 HLA-A HLA-B HLA-C HLA-DMA HLA-DMB HLA-DPA1 HLA-DPB1 HLA-DQA1 HLA-DQA2 HLA-DQB1 HLA-DRA HLA-DRB1 HLA-DRB5 HMGCS1 HMGN1 HMOX1 HNMT HNRNPA0 HNRNPA1 HNRNPA2B1 HNRNPC HNRNPF HOOK3 HOPX HRH2 HSBP1 HSD17B11 HSH2D HSP90AA1 HSP90AB1 HSPA1A HSPA1B HSPA5 HSPA6 HSPA8 HVCN1 HYCC2 ICAM1 ICAM2 ICOS ID2 ID3 IDS IER2 IER3 IER5 IER5L IFI16 IFI30 IFI35 IFI44 IFI44L IFI6 IFIH1 IFIT1 IFIT2 IFIT3 IFITM2 IFITM3 IFNGR1 IFNGR2 IFRD1 IGF2R IGFBP7 IGSF6 IKZF1 IKZF3 IL10RB IL13RA1 IL17RA IL18 IL1A IL1B IL1RN IL32 IL5RA IL6ST IL7R ILF2 IMP3 IMPDH1 INPP4B INPP5D INPPL1 INSIG1 IPMK IQGAP1 IQSEC1 IRAG2 IRAK3 IRF1 IRF2 IRF7 IRF8 ISCA1 ISCU ISG15 IST1 ITCH ITGA4 ITGA5 ITGAL ITGAM ITGAX ITGB1 ITGB2 ITGB7 ITK ITM2A ITPK1 ITPR2 ITPRID2 ITPRIP ITSN2 JAK2 JAML JARID2 JDP2 JMJD1C JMJD6 JUN JUNB JUP KAT6B KCNE3 KCNJ2 KCTD12 KDM1B KDM4B KDM6B KDM7A KIAA0232 KIAA0319L KIAA0513 KIAA0930 KIDINS220 KIF13A KIF1B KIF2A KLF10 KLF12 KLF2 KLF4 KLHL2 KLRD1 KLRK1 KMT2A KMT2C KPNB1 KRR1 KRT10 KRTCAP2 KTN1 KYNU LACTB LAIR1 LAMP1 LAMP2 LAMTOR1 LAMTOR4 LAP3 LAPTM5 LASP1 LAT LAT2 LBR LCK LCOR LCP1 LCP2 LDHA LDHB LDLR LEF1 LEPROT LEPROTL1 LFNG LGALS1 LGALS2 LGALS3 LGALS9 LILRA1 LILRA2 LILRA5 LILRA6 LILRB1 LILRB2 LILRB3 LILRB4 LIME1 LIMK2 LIMS1 LINS1 LITAF LMAN1 LMNA LMNB1 LMO2 LONRF1 LPAR2 LPCAT1 LPCAT2 LPIN2 LRCH4 LRP1 LRRC25 LRRFIP1 LRRFIP2 LRRK2 LSM5 LSP1 LSR LST1 LTA4H LTB LTBR LY6E LY86 LY96 LYAR LYL1 LYN LYST LYZ MACROH2A1 MAF MAFB MAFF MAFG MAL MAN1A1 MAN2A2 MAN2B1 MANBA MAP2K3 MAP3K11 MAP3K2 MAP3K20 MAP3K3 MAP3K5 MAP3K8 MAPK1 MAPK14 MAPK6 MAPKAPK2 MARCKS MARF1 MARK2 MARK3 MAST3 MATK MBD2 MBD6 MBNL1 MBOAT7 MCL1 MCOLN1 MCTP1 MCTP2 MCUB MDFIC MDH1 MDM2 MED10 MED13 MED13L MEF2A MEF2C MEFV MEGF9 METRNL MFHAS1 MFNG MFSD1 MGAT1 MGAT4A MGRN1 MGST1 MIA2 MICAL2 MICU1 MIDN MIF MIS18BP1 MKNK1 MKNK2 MLF1 MLKL MNDA MOB1A MOB3A MOSPD2 MPC2 MPEG1 MPHOSPH10 MPHOSPH8 MPP1 MPRIP MRFAP1 MRPL57 MRPS21 MRPS33 MS4A4A MS4A6A MS4A7 MSL1 MSN MSRB1 MT-CO1 MT-CYB MT-ND1 MT-ND2 MT2A MTERF4 MTF1 MTFP1 MTMR3 MTMR6 MTPN MTSS1 MVP MX1 MX2 MXD1 MYD88 MYL12A MYL6 MYO15B MYO1F MYO1G MYO9B MYOF MZT2A MZT2B NACA NACC2 NADK NAGA NAGK NAIP NAMPT NAP1L4 NAPA NBDY NBEAL2 NBN NBPF14 NBPF19 NCBP2 NCF1 NCF2 NCF4 NCK2 NCKAP1L NCOA1 NCOA2 NCOA4 NCOA7 NCOR2 NDFIP1 NDUFB11 NDUFB4 NDUFB9 NDUFC1 NDUFS5 NDUFV2 NECAP2 NEDD9 NEFL NFAM1 NFAT5 NFE2 NFE2L2 NFIL3 NFKB2 NFKBIA NFKBID NFKBIE NFKBIZ NHSL2 NIN NINJ1 NIPAL3 NIPBL NKG7 NLRP1 NLRP3 NME2 NME3 NMI NOL7 NOP10 NOP53 NOSIP NOTCH1 NOTCH2 NPC2 NPDC1 NPEPPS NPL NPM1 NPTN NR4A1 NR4A3 NRGN NRIP1 NSA2 NSD3 NSFL1C NSMAF NSMCE1 NSMCE3 NT5C2 NT5C3A NUCLEOLIN NUDT16 NUFIP2 NUMB NUP214 NUP58 NXF1 NXT1 OAS1 OAS2 OAS3 OASL OAZ1 OAZ2 OCIAD2 ODF2L OGA OGFR OGFRL1 OLR1 OPTN ORAI2 ORMDL1 OS9 OSBPL11 OSCAR OSM OST4 OSTC OTUD1 OXNAD1 OXSR1 P2RX1 P2RX7 P2RY10 P2RY13 PA2G4 PABIR3 PACSIN2 PAG1 PAK1 PAK2 PARP14 PARP9 PARVG PASK PATJ PBX2 PBXIP1 PCF11 PCSK1N PDCD2 PDCD4 PDCD5 PDCD6IP PDE4B PDLIM5 PDLIM7 PDXK PEA15 PEBP1 PECAM1 PELI1 PELI2 PFKFB3 PFN1 PGD PGLS PGM2L1 PHACTR1 PHB2 PHC2 PHF1 PHF20L1 PHF21A PHIP PHLDA2 PIAS1 PICALM PIK3AP1 PIK3CG PIK3IP1 PIK3R1 PIK3R5 PILRA PIM3 PIP4P2 PITPNA PKIA PKN1 PKN2 PLAAT4 PLAC8 PLAGL2 PLAUR PLBD1 PLCB1 PLCB2 PLCG2 PLEC PLEK PLEKHA2 PLEKHF2 PLEKHM1 PLEKHO2 PLIN2 PLIN3 PLP2 PLSCR1 PLSCR3 PLXDC2 PLXNB2 PLXNC1 PLXND1 PMAIP1 PML PNRC1 POLR2C POU2F2 PPA1 PPCDC PPDPF PPIB PPIF PPIL4 PPM1F PPP1R10 PPP1R12A PPP1R14B PPP1R15A PPP1R15B PPP1R18 PPP1R2 PPP2R5C PPP3R1 PPP4C PPP4R1 PPT1 PRAM1 PRCP PRDX2 PRELID1 PREX1 PRF1 PRKACA PRKAG2 PRKAR1A PRKCA PRKCB PRKCD PRMT2IP PROK2 PRR13 PSAP PSEN1 PSIP1 PSMA4 PSMC5 PSME4 PSTPIP2 PTAFR PTBP3 PTEN PTGER2 PTGER4 PTGES3 PTGS2 PTK2B PTMA PTP4A2 PTPN12 PTPN18 PTPN6 PTPRC PTPRE PTPRJ PTTG1IP PTX3 PURB PYCARD PYGL PYURF QKI QPCT QSOX1 RAB10 RAB11FIP1 RAB1A RAB24 RAB27A RAB31 RAB32 RAB3D RAB5C RAB5IF RAB7A RAB8A RABGAP1L RABGEF1 RAC1 RACK1 RAF1 RALB RALGAPA2 RALGPS2 RAN RAP1B RAP1GAP2 RAP2C RAPGEF2 RARA RASGEF1B RASGRP1 RASGRP4 RASSF2 RASSF3 RASSF4 RASSF5 RB1 RBIS RBM47 RBM5 RBMX RBP7 RBPJ RC3H1 RCAN3 RCOR1 REL RELT RERE REX1BD REXO2 RGCC RGL2 RGS1 RGS18 RGS19 RGS2 RHBDD2 RHBDF2 RHOA RHOB RHOC RHOG RHOH RHOQ RHOT1 RIC3 RICTOR RIGI RILPL2 RIN2 RIN3 RIOK3 RIPK2 RIPOR2 RIT1 RNASE2 RNASE6 RNASEK RNF125 RNF13 RNF130 RNF141 RNF144B RNF149 RNF169 RNF19B RNF213 RNF216 RNF24 RNMT RNPEP ROCK1 RORA RP2 RPA3 RPL10 RPL10A RPL11 RPL12 RPL13 RPL13A RPL14 RPL15 RPL17 RPL18 RPL18A RPL19 RPL21 RPL22 RPL22L1 RPL23A RPL24 RPL26 RPL27 RPL27A RPL28 RPL29 RPL3 RPL30 RPL31 RPL32 RPL34 RPL35 RPL35A RPL36 RPL36A RPL36AL RPL37 RPL37A RPL38 RPL39 RPL4 RPL41 RPL5 RPL6 RPL7 RPL7A RPL8 RPL9 RPLP0 RPLP1 RPLP2 RPN1 RPS10 RPS11 RPS12 RPS13 RPS14 RPS15 RPS15A RPS16 RPS18 RPS19 RPS2 RPS20 RPS21 RPS23 RPS24 RPS25 RPS26 RPS27 RPS27A RPS28 RPS29 RPS3 RPS3A RPS4X RPS5 RPS6 RPS6KA1 RPS7 RPS8 RPS9 RPSA RRAGC RRAS RRBP1 RRP12 RSAD2 RSBN1 RSL1D1 RSL24D1 RTKN2 RTN3 RTN4 RTRAF RWDD1 RXRA RYBP S100A11 S100A12 S100A6 S100A8 S100A9 S1PR1 SAMD4B SAMD8 SAMD9 SAMD9L SAMHD1 SAMSN1 SAP18 SARAF SASH3 SAT1 SBDS SBF2 SBNO2 SC5D SCAF11 SCARB2 SCIMP SCLT1 SCML4 SCO2 SCPEP1 SDCBP SEC11A SEC11C SEC14L1 SEC22B SEC61B SEC61G SECTM1 SELENOK SELENOM SELENOW SELPLG SEMA4A SEMA5A SEPTIN1 SEPTIN6 SERINC5 SERPINA1 SERPINB1 SERPINB6 SERPINB8 SERPINB9 SERTAD2 SESN3 SESTD1 SETX SF1 SFT2D1 SFT2D2 SFXN1 SGK1 SH2B3 SH2D3C SH3BGRL SH3BGRL3 SH3BP2 SH3GLB1 SH3YL1 SHISA5 SHKBP1 SHOC2 SHTN1 SIDT2 SIGLEC1 SIGLEC10 SIGLEC14 SINHCAF SIPA1 SIPA1L1 SIRPA SIRPB1 SIT1 SKAP1 SKAP2 SKIL SKP1 SLA SLAMF7 SLC11A1 SLC12A6 SLC12A9 SLC15A3 SLC15A4 SLC16A3 SLC16A6 SLC20A1 SLC24A4 SLC25A37 SLC27A3 SLC2A4RG SLC2A6 SLC31A2 SLC38A1 SLC40A1 SLC43A2 SLC43A3 SLC4A7 SLC6A6 SLC7A6 SLC7A7 SLC8A1 SLMAP SMAP2 SMCHD1 SMCO4 SMDT1 SMIM14 SNAI1 SNAP23 SNN SNRPB2 SNRPD2 SNRPF SNRPG SNRPN SNU13 SNX10 SNX18 SNX2 SNX27 SNX3 SOCS1 SOD1 SOD2 SORL1 SORT1 SOS2 SOX4 SP1 SP110 SP3 SPAG9 SPATS2L SPCS1 SPCS2 SPCS3 SPECC1 SPEN SPG11 SPG21 SPI1 SPOCK2 SPON2 SPOPL SPPL2A SPTAN1 SPTLC2 SQOR SQSTM1 SRA1 SRGAP2 SRGN SRP14 SRPK2 SRSF10 SRSF7 SRSF8 SS18L2 SSB SSBP1 SSH2 SSR2 SSR4 ST13 ST3GAL5 ST8SIA4 STAB1 STAT1 STAT2 STAT5A STAT6 STEAP4 STK10 STK17A STK38L STK40 STMN3 STMP1 STRAP STT3B STX11 STX3 STX7 STXBP2 SUB1 SULF2 SULT1A1 SUMO2 SUPT3H SUPT4H1 SUSD3 SUSD6 SVIP SWAP70 SYK SYNE1 SYNE2 SYNGR2 TACC1 TALDO1 TANK TAOK1 TAOK3 TAPBP TASL TBC1D1 TBC1D22A TBC1D4 TBCC TBK1 TBL1X TBXAS1 TC2N TCF4 TCF7 TCF7L2 TCIRG1 TECR TENT5A TESC TESPA1 TET2 TET3 TFE3 TFEB TFEC TGFBI TGFBR2 TGOLN2 THAP7 THEM4 THEMIS THEMIS2 THOC3 THUMPD1 TIAM1 TIMP1 TIMP2 TJP2 TKT TLE3 TLE5 TLK1 TLN1 TLR1 TLR2 TLR4 TLR6 TLR8 TM9SF2 TMA7 TMEM127 TMEM131 TMEM14B TMEM154 TMEM165 TMEM167A TMEM170B TMEM176B TMEM238 TMEM243 TMEM258 TMEM33 TMEM35B TMEM63A TMEM88 TMEM91 TMT1A TNF TNFAIP2 TNFAIP6 TNFRSF1A TNFRSF1B TNFRSF25 TNFRSF4 TNFSF10 TNFSF13 TNFSF13B TNFSF14 TNIP1 TNRC18 TOB1 TOM1 TOMM20 TOMM7 TP53INP2 TPD52L2 TPM3 TPP1 TPST2 TPT1 TRABD2A TRADD TRAFD1 TRAM1 TRAPPC5 TRAPPC6A TRAT1 TREM1 TRIB1 TRIM22 TRIM25 TRIM33 TRIM38 TRIM56 TRIM8 TRIOBP TRIP12 TRMT10C TRMT112 TRMT6 TSC22D2 TSC22D3 TSEN34 TSHZ2 TSPO TSPYL1 TSPYL2 TSTD1 TTC3 TTC39C TTYH3 TUT4 TUT7 TXN TYK2 TYMP TYROBP UBA52 UBAP1 UBE2D1 UBE2D2 UBE2J1 UBE2L6 UBE2R2 UBE2W UBE2Z UBN1 UBR2 UBXN1 UBXN11 UBXN2B UCP2 UFC1 ULK1 UNC119 UNC13D UNC93B1 UPP1 USP15 USP25 USP32 USP4 USP46 USP8 UTRN UXT VAMP3 VAMP5 VASP VAV3 VCAN VCL VEGFA VEGFB VMP1 VNN2 VPS8 VSIR WAC WARS1 WAS WASHC2C WASHC4 WDFY2 WDFY3 WDR1 WDR26 WEE1 WIPF1 WSB1 WWP2 XAF1 XBP1 XPO6 YBX3 YIPF3 YTHDF3 YWHAZ ZBP1 ZBTB25 ZBTB43 ZBTB7A ZC3H12A ZC3H12D ZCCHC2 ZDHHC20 ZEB2 ZFAND5 ZFHX3 ZFP36 ZFP36L1 ZFP36L2 ZFYVE16 ZMIZ1 ZNF106 ZNF207 ZNF267 ZNF281 ZNF331 ZNF385A ZNF467 ZNF516 ZNF831 ZNFX1 ZSWIM6 ZYX
Column: pnas.2221007120.sd02.xlsx-Th2-Unnamed_0
Caption: Dataset S02 (XLSX)  Click here for additional data file

Genes (1818): AAK1 ABCA1 ABCE1 ABHD14B ABHD2 ABHD3 ABHD5 ABI1 ABI3 ABLIM1 ABRACL ABTB1 ACAP1 ACAP2 ACOT9 ACOX1 ACP1 ACSL1 ACSL4 ACTB ACTN1 ACTR2 ACTR3 ADA2 ADAM10 ADAM17 ADAM19 ADAM23 ADAP1 ADAP2 ADAR ADCY7 ADD3 ADGRE2 ADGRE5 ADM ADPGK ADRB2 AFF4 AFTPH AGFG1 AGO4 AGTPBP1 AGTRAP AHNAK AIF1 AKAP13 AKIRIN2 ALDH2 ALDH3B1 ALKBH7 ALOX5 ALPK1 ANAPC16 ANK3 ANKRD12 ANKRD44 ANP32A ANP32B ANP32E ANPEP ANXA1 ANXA4 ANXA5 AOAH AP1S2 AP2A1 AP2S1 AP3M2 AP5B1 APAF1 APC APEX1 APLP2 APOBEC3A APOBEC3G APOBR APRT AQP3 AQP9 ARAP1 ARHGAP15 ARHGAP26 ARHGAP27 ARHGAP5 ARHGEF2 ARHGEF40 ARID1A ARID3A ARID5B ARL14EP ARL4A ARL4C ARL5B ARL6IP5 ARL8B ARPC2 ARPC3 ARPC4 ARPC5 ARRB1 ARRB2 ARRDC3 ASAH1 ASAP1 ASGR1 ASPH ATF3 ATF6 ATF7IP2 ATG16L2 ATG2A ATG3 ATG7 ATOSB ATP11A ATP13A3 ATP1B3 ATP2B1 ATP5F1D ATP5IF1 ATP5MC2 ATP5MG ATP5MK ATP5PD ATP5PO ATP6AP1 ATP6V0A1 ATP6V0B ATP6V0C ATP6V0D1 ATP6V1A ATP6V1B2 ATP6V1C1 ATP8B2 AUTS2 AZIN1 B4GALT5 BACH1 BASP1 BAZ1A BAZ2A BAZ2B BBLN BCAS2 BCL11A BCL11B BCL2 BCL2A1 BCL2L11 BCL3 BCL6 BEST1 BEX2 BICD2 BID BIN1 BIRC2 BIRC3 BLOC1S1 BLOC1S6 BLVRA BLVRB BMI1 BMP2K BNIP3L BOD1L1 BOLA3 BRD4 BRD9 BRI3 BST1 BST2 BTF3 BTG1 BTG2 BTK C11orf21 C12orf57 C16orf54 C19orf38 C19orf53 C1QBP C1orf162 C1orf21 C1orf56 C3AR1 C5AR1 C6orf62 C9orf72 CA5B CACUL1 CALHM6 CALM1 CALM2 CALML4 CAMK1 CAMK4 CAMKK2 CAMLG CAMTA1 CAP1 CAPNS1 CAPZA2 CARD16 CASK CASP1 CASP4 CAT CBFA2T3 CBL CCDC107 CCDC167 CCDC25 CCDC66 CCDC69 CCDC85B CCDC88A CCDC88B CCL3 CCL3L1 CCL4 CCL4L2 CCL5 CCND2 CCNG2 CCNL1 CCNY CCPG1 CCR1 CCR10 CCR4 CCR6 CCR7 CCRL2 CCSER2 CCT3 CCT4 CCT6A CCT8 CD14 CD163 CD2 CD27 CD28 CD300A CD300E CD300LF CD302 CD33 CD36 CD3D CD3E CD3G CD40LG CD47 CD5 CD52 CD53 CD55 CD58 CD6 CD63 CD68 CD69 CD74 CD79B CD83 CD86 CD8A CD8B CD93 CD96 CD99 CDA CDC14A CDC25B CDC42EP2 CDC42EP3 CDC42SE2 CDC50A CDK19 CDK6 CDKN1A CDKN1C CEBPA CEBPB CEBPD CELF1 CEP170 CEP63 CERT1 CFAP36 CFAP68 CFAP97 CFD CFH CFLAR CFP CHD9 CHMP1B CHMP4B CHN1 CHP1 CHST15 CHURC1 CIB1 CIITA CIMAP1B CIRBP CIRSR CISH CKAP4 CLDND1 CLEC12A CLEC2D CLEC4A CLEC4E CLEC7A CLIC1 CLIC4 CLIP1 CLN8 CLSTN1 CLTC CMC1 CMIP CMPK1 CMPK2 CMTM8 CNPY2 CNPY3 COLGALT1 COMMD6 COMT COP1 CORO1B CORO1C COTL1 COX14 COX20 COX6C COX7A2 COX7A2L COX7C COXFA4 COXFA4L3 CPD CPEB2 CPEB4 CPPED1 CPQ CPVL CR1 CRBN CREB5 CREBBP CREG1 CREM CRIP1 CRIP2 CRK CSF1R CSF2RA CSF2RB CSF3R CSGALNACT2 CSK CSNK1A1 CSRNP1 CST3 CST7 CSTA CTBP2 CTBS CTNNA1 CTNNB1 CTSB CTSC CTSD CTSL CTSS CTSW CTSZ CUTA CUX1 CX3CR1 CXCL16 CXCL2 CXCL3 CXCL8 CXCR2 CXCR4 CXXC5 CYB5D1 CYB5R4 CYBA CYBB CYP1B1 CYRIA CYRIB CYTH4 DAD1 DAPK1 DAPP1 DAZAP2 DBNL DCP2 DDAH2 DDIT4 DDX17 DDX18 DDX24 DDX60L DENND10 DENND3 DENND5A DGKA DICER1 DIP2B DMXL2 DNAAF1 DNAJB1 DNAJB9 DNAJC1 DNAJC19 DNPH1 DOCK11 DOCK2 DOCK5 DOCK8 DOK3 DOT1L DPEP2 DPP4 DPYD DPYSL2 DRAM1 DSE DST DSTN DUSP1 DUSP16 DUSP2 DUSP22 DUSP3 DUSP6 DUT DYNLRB1 DYNLT3 DYRK1A DYSF E2F3 EAF1 EDF1 EEF1A1 EEF1B2 EEF1D EEF1G EEF2 EEIG1 EEPD1 EFHD2 EGR1 EGR3 EHBP1L1 EHD1 EID1 EIF1AX EIF2A EIF3D EIF3E EIF3F EIF3G EIF3H EIF3I EIF3K EIF4A2 EIF4EBP1 EIF4G3 EIF5A EIF5B ELK3 ELL EMILIN2 EML4 ENTPD1 EP300 EPB41L3 EPN1 EPSTI1 ERBIN EREG ERGIC1 ERICH1 ERN1 ERP29 ERV3-1 ESYT1 ETF1 ETS1 ETS2 ETV6 EVI2A EVI2B EVI5 EVL EWSR1 EZR F11R FABP5 FAM107B FAM110A FAM120A FAM13A FAM162A FAM53C FAM8A1 FAM91A1 FAR1 FAU FBLN5 FBXL5 FCER1G FCGR1A FCGR2A FCGR3A FCGR3B FCGRT FCHO2 FCN1 FERMT3 FES FFAR2 FGD2 FGD4 FGFBP2 FGFR1OP2 FGL2 FGR FHL3 FKBP11 FKBP15 FKBP1A FLII FLNA FLOT1 FLOT2 FLT3LG FMN1 FMNL1 FMR1 FNDC3B FNIP1 FNIP2 FOLR3 FOS FOSB FOSL2 FOXO3 FPR1 FPR2 FRAT1 FRAT2 FTH1 FTL FXYD1 FXYD5 FXYD7 FYB1 G0S2 G3BP2 G6PD GAA GAB2 GABARAP GABARAPL1 GADD45B GADD45GIP1 GAK GALNT1 GALT GAPT GARRE1 GAS7 GASK1B GATA3 GBP1 GBP2 GCA GCH1 GCSAM GDI2 GIMAP1 GIMAP5 GIMAP7 GK GLIPR2 GLOD4 GLRX GLT1D1 GLUL GMIP GNAI2 GNAQ GNB1 GNB2 GNB4 GNG10 GNG5 GNLY GNPTAB GNS GPBAR1 GPCPD1 GPR132 GPR171 GPR183 GPR84 GPRIN3 GRAMD1A GRB2 GRINA GRIPAP1 GRK2 GRK3 GRN GSAP GSN GSPT1 GSTK1 GSTO1 GSTP1 GTF2I GTF3A GZMA GZMB GZMH GZMM H1-2 H1-3 H3-3A H3-3B H4C3 HAPSTR1 HAVCR2 HCAR2 HCAR3 HCK HCLS1 HDAC9 HELZ2 HES1 HES4 HEXB HHEX HIF1A HINT1 HIPK3 HIVEP1 HK3 HLA-A HLA-B HLA-C HLA-DMA HLA-DMB HLA-DPA1 HLA-DPB1 HLA-DQA1 HLA-DQA2 HLA-DQB1 HLA-DRA HLA-DRB1 HLA-DRB5 HMGN1 HMOX1 HMOX2 HNMT HNRNPA0 HNRNPA1 HNRNPA2B1 HNRNPC HNRNPDL HNRNPF HNRNPUL1 HRH2 HSBP1 HSD17B11 HSH2D HSP90AA1 HSP90AB1 HSPA1A HSPA1B HSPA6 HSPA8 HSPE1 HTATSF1 HVCN1 HYCC2 ICAM1 ICAM2 ICOS ID2 IER2 IER3 IER5 IER5L IFI16 IFI30 IFI35 IFIH1 IFIT1 IFIT2 IFIT3 IFITM2 IFITM3 IFNAR1 IFNGR1 IFNGR2 IFRD1 IGBP1 IGF2R IGFBP7 IGSF6 IKBIP IL10RB IL13RA1 IL17RA IL18 IL1A IL1B IL1RN IL23A IL27RA IL2RA IL2RG IL32 IL4I1 IL6R IL7R ILF2 INPP4B INPP5D INSIG1 IPMK IQGAP1 IQSEC1 IRAG2 IRAK3 IRF2 IRF7 IRF8 ISCU ISG15 ITCH ITGA5 ITGA6 ITGAL ITGAM ITGAX ITGB1 ITGB2 ITGB7 ITK ITM2A ITPK1 ITPRID2 ITPRIP ITSN2 IVNS1ABP JAK2 JAML JARID2 JMJD1C JMJD6 JUNB JUP KCNE3 KCNJ2 KCTD12 KDM1B KDM4B KDM6B KDM7A KDSR KIAA0319L KIAA0513 KIAA0930 KIDINS220 KIF13A KIF1B KIF2A KIF5C KLF10 KLF2 KLF4 KLF7 KLRB1 KLRD1 KLRK1 KMT2A KMT2C KPNA4 KPNB1 KRR1 KRTCAP2 KTN1 KYNU LACTB LAIR1 LAMP1 LAMP2 LAMTOR1 LAMTOR3 LAMTOR4 LAP3 LAPTM4A LAPTM5 LASP1 LAT LAT2 LCK LCOR LCP1 LCP2 LDHA LDHB LDLR LEF1 LEPROT LEPROTL1 LFNG LGALS2 LGALS9 LILRA1 LILRA2 LILRA5 LILRA6 LILRB1 LILRB2 LILRB3 LILRB4 LIME1 LIMK2 LINS1 LITAF LMNA LMNB1 LMO2 LONRF1 LPAR2 LPAR6 LPCAT1 LPCAT2 LPIN2 LRCH4 LRP1 LRRC25 LRRK2 LSM8 LSP1 LST1 LTA4H LTB LTBR LY86 LY96 LYL1 LYN LYST LYZ MACROH2A1 MAF MAFB MAFF MAFG MAL MAN2B1 MANBA MAP2K3 MAP3K11 MAP3K2 MAP3K20 MAP3K3 MAP3K4 MAP3K5 MAP3K8 MAPK1 MAPK14 MAPK6 MAPKAPK2 MAPKAPK3 MARCKS MARCKSL1 MARK2 MAST4 MBD6 MBNL1 MBOAT7 MCL1 MCOLN1 MCTP1 MCTP2 MCUB MDFIC MDM2 ME2 MED10 MED13L MEF2A MEF2C MEFV MEGF9 MESD METRNL METTL5 MFNG MFSD1 MGAT1 MGAT4A MGAT5 MGRN1 MGST1 MGST3 MICOS10 MICOS13 MICU1 MIDN MIF MIS18BP1 MLF1 MNDA MOB1A MOB3A MOSPD2 MPC2 MPEG1 MPP1 MPRIP MRPL14 MRPL51 MRPL57 MRPS21 MS4A4A MS4A6A MS4A7 MSL1 MSN MSRB1 MT-CO1 MT-CO2 MT-CO3 MT-ND1 MT-ND2 MT-ND6 MT2A MTF1 MTFP1 MTLN MTMR3 MTMR6 MTPN MTSS1 MX1 MX2 MXD1 MYD88 MYL12A MYL6 MYO15B MYO1F MYO1G MYO9B MYOF MZT2A MZT2B NABP1 NACA NACC2 NADK NAGK NAIP NAMPT NAP1L4 NAPA NBDY NBEAL2 NBN NBPF14 NBPF19 NCF1 NCF2 NCF4 NCKAP1L NCOA1 NCOA2 NCOA3 NCOA4 NCOA7 NCOR2 NDFIP1 NDUFA12 NDUFB11 NDUFB4 NDUFB8 NDUFB9 NDUFS5 NDUFV2 NEDD9 NEFL NEU1 NFAM1 NFAT5 NFE2 NFE2L2 NFIL3 NFKB2 NFKBIA NFKBID NFKBIE NFKBIZ NGRN NHP2 NIN NINJ1 NKG7 NLRP1 NLRP3 NME2 NME3 NMI NMRK1 NMT2 NOL7 NOP10 NOP53 NOSIP NOTCH1 NOTCH2 NPC2 NPDC1 NPEPPS NPL NPM1 NPTN NR1D1 NR4A1 NR4A2 NR4A3 NRGN NSA2 NSD3 NSG1 NSMAF NT5C2 NUCLEOLIN NUDCD2 NUDT16 NUMB NUP214 NUP58 NXF1 NXT1 OAS1 OAS2 OAS3 OASL OAZ1 OAZ2 OCIAD2 ODF2L OGFR OGFRL1 OLR1 OPTN ORAI1 ORMDL1 OS9 OSBPL11 OSCAR OSM OST4 OSTC OTUD1 OXNAD1 OXSR1 P2RX1 P2RX7 P2RY10 P2RY13 PABIR3 PACSIN2 PAG1 PAK1 PARP14 PARVG PATJ PBXIP1 PCSK1N PDCD4 PDCD5 PDE4B PDE4D PDLIM5 PDLIM7 PEBP1 PECAM1 PELI1 PELI2 PERP PFDN1 PFDN5 PFKFB3 PGD PGLS PHACTR1 PHB2 PHC2 PHF1 PHF20L1 PHF21A PHIP PHLDA2 PI16 PIAS1 PICALM PIK3AP1 PIK3C2A PIK3CG PIK3IP1 PIK3R1 PILRA PIM2 PITPNA PKIA PKN1 PKN2 PLAAT4 PLAC8 PLAGL2 PLAUR PLBD1 PLCB2 PLCG2 PLEK PLEKHA2 PLEKHB2 PLEKHF2 PLEKHM1 PLEKHO1 PLEKHO2 PLIN2 PLIN3 PLP2 PLSCR1 PLSCR3 PLXDC2 PLXNB2 PLXNC1 PMAIP1 PML PNPLA2 PNPLA8 PNRC1 POU2F2 PPA1 PPCDC PPDPF PPIA PPIB PPIF PPIL4 PPIP5K2 PPM1F PPM1K PPP1R14B PPP1R15A PPP1R15B PPP1R18 PPP1R2 PPP1R9B PPP2R5C PPP3R1 PPP4C PPT1 PRAM1 PRCP PRDX2 PRELID1 PREX1 PRF1 PRKACA PRKAR1A PRKCA PRKCB PRKCD PRMT2IP PROK2 PRORP PRR13 PRR14L PSAP PSEN1 PSIP1 PSMA4 PSMB3 PSMC5 PSTPIP2 PTAFR PTBP3 PTEN PTGES3 PTGIR PTGS2 PTK2B PTMA PTP4A2 PTPN12 PTPN13 PTPN18 PTPN6 PTPRC PTPRE PTPRJ PTTG1IP PTX3 PURB PYCARD PYGL PYURF QKI QPCT QSOX1 R3HDM4 RAB10 RAB11FIP1 RAB1A RAB21 RAB24 RAB27A RAB2A RAB31 RAB32 RAB3D RAB5C RAB7A RABAC1 RABGAP1L RABGEF1 RAC1 RACK1 RAF1 RALB RALGAPA2 RAN RAP1B RAP2C RAPGEF2 RARA RASGEF1B RASGRP1 RASGRP4 RASSF2 RASSF3 RASSF4 RASSF5 RB1CC1 RBL2 RBM47 RBMX RBP7 RBPJ RC3H1 RCAN3 RCOR1 REEP3 REL RELT RERE REX1BD REXO2 RGCC RGS1 RGS16 RGS18 RGS19 RGS2 RHBDF2 RHOA RHOB RHOC RHOG RHOH RHOQ RICTOR RIGI RILPL2 RIN2 RIN3 RIOK3 RIPK2 RIPOR2 RNASE2 RNASE6 RNASEK RNF13 RNF130 RNF141 RNF144B RNF149 RNF169 RNF19B RNF213 RNF24 ROCK1 RORA RP2 RPA3 RPL10 RPL10A RPL11 RPL12 RPL13 RPL13A RPL14 RPL15 RPL17 RPL18 RPL18A RPL19 RPL21 RPL22 RPL22L1 RPL23A RPL24 RPL26 RPL27 RPL27A RPL28 RPL29 RPL3 RPL30 RPL31 RPL32 RPL34 RPL35 RPL35A RPL36 RPL36A RPL36AL RPL37 RPL37A RPL38 RPL39 RPL4 RPL41 RPL5 RPL6 RPL7 RPL7A RPL8 RPL9 RPLP0 RPLP1 RPLP2 RPN1 RPS10 RPS12 RPS13 RPS14 RPS15 RPS15A RPS16 RPS18 RPS19 RPS2 RPS21 RPS23 RPS25 RPS26 RPS27 RPS27A RPS28 RPS29 RPS3 RPS3A RPS4X RPS5 RPS6 RPS6KA1 RPS7 RPS8 RPS9 RPSA RRAS RRBP1 RRP12 RSAD2 RSBN1 RSL1D1 RSL24D1 RTN3 RTN4 RTRAF RWDD1 RXRA RYBP S100A12 S100A4 S100A6 S100A8 S100A9 S1PR1 S1PR4 SAMD4B SAMD9L SARAF SASH3 SAT1 SATB1 SBDS SBF2 SBNO2 SCAF11 SCARB2 SCIMP SCLT1 SCML4 SCO2 SCPEP1 SDCBP SEC11C SEC14L1 SEC22B SEC61B SEC61G SEC62 SECTM1 SELENOK SELENOM SELENOW SELL SELPLG SEMA4A SEPTIN1 SEPTIN11 SEPTIN6 SERBP1 SERINC1 SERINC5 SERPINA1 SERPINB1 SERPINB6 SERPINB9 SERTAD2 SESTD1 SETX SFT2D1 SFT2D2 SGK1 SH2B3 SH2D3C SH3BGRL SH3BP2 SH3GLB1 SH3YL1 SHKBP1 SHOC2 SHTN1 SIDT2 SIGIRR SIGLEC1 SIGLEC10 SIGLEC14 SINHCAF SIPA1 SIPA1L1 SIRPA SIRPB1 SIT1 SKAP1 SKAP2 SKIL SKP1 SLA SLAMF1 SLAMF7 SLC11A1 SLC12A6 SLC12A9 SLC15A3 SLC15A4 SLC16A3 SLC16A6 SLC20A1 SLC24A4 SLC25A37 SLC27A3 SLC2A6 SLC31A2 SLC38A1 SLC40A1 SLC43A2 SLC43A3 SLC4A7 SLC6A6 SLC7A6 SLC7A7 SLC8A1 SLFN5 SMAD7 SMAP1 SMAP2 SMCHD1 SMDT1 SMIM14 SNAI1 SNAP23 SNN SNRPA1 SNRPD2 SNRPF SNRPG SNRPN SNU13 SNX10 SNX18 SNX2 SNX27 SNX3 SOCS1 SOCS2 SOCS3 SOD1 SOD2 SORT1 SOS2 SOX4 SP110 SP3 SPAG9 SPATS2L SPCS1 SPECC1 SPEN SPG11 SPG21 SPI1 SPOCK2 SPON2 SPOPL SPSB3 SPTAN1 SPTLC2 SRGAP2 SRGN SRP14 SRSF7 SRSF8 SS18L2 SSB SSBP1 SSH2 SSR2 SSR4 ST13 ST8SIA4 STAB1 STAT2 STAT4 STAT5A STAT6 STEAP4 STK38L STK40 STMN3 STMP1 STN1 STRAP STX11 STX3 STX7 STXBP2 SUB1 SULF2 SULT1A1 SUMO2 SUPT3H SUSD3 SUSD6 SVIP SWAP70 SYK SYNE1 SYNE2 SYNGR2 TACC1 TALDO1 TANK TAOK1 TAOK3 TASL TAX1BP1 TBC1D1 TBC1D9 TBCA TBCC TBK1 TBL1X TBXAS1 TC2N TCEA1 TCEAL8 TCF4 TCF7 TCF7L2 TCIRG1 TENT5A TES TESC TESPA1 TET2 TET3 TFE3 TFEB TFEC TGFBI TGFBR2 THEM4 THEMIS THEMIS2 THOC3 TIMP1 TIMP2 TJP2 TKT TLE3 TLE5 TLN1 TLR1 TLR2 TLR4 TLR6 TLR8 TM9SF2 TMA7 TMED10 TMED4 TMEM106B TMEM116 TMEM127 TMEM140 TMEM14B TMEM14C TMEM154 TMEM156 TMEM165 TMEM170B TMEM176B TMEM205 TMEM238 TMEM243 TMEM258 TMEM263 TMEM273 TMEM33 TMEM35B TMEM63A TMEM88 TMT1A TMUB2 TNF TNFAIP2 TNFAIP3 TNFAIP6 TNFRSF18 TNFRSF1A TNFRSF1B TNFRSF25 TNFRSF4 TNFSF10 TNFSF13 TNFSF13B TNRC18 TOB1 TOM1 TOMM20 TOMM5 TOMM7 TOP1 TP53INP2 TPD52L2 TPM3 TPP1 TPST2 TPT1 TRABD2A TRADD TRAFD1 TRAM1 TRAPPC5 TRAPPC6A TRAT1 TREM1 TRIB1 TRIB2 TRIM25 TRIM38 TRIM8 TRIOBP TRIP12 TRMT10C TRMT112 TSC22D2 TSC22D3 TSEN34 TSHZ2 TSPAN18 TSPO TSPYL1 TSTD1 TTC3 TTC39C TTYH3 TUT4 TUT7 TXN TYK2 TYMP TYROBP UBA52 UBAC2 UBB UBE2D1 UBE2D2 UBE2D3 UBE2J1 UBE2L6 UBE2R2 UBE2W UBE2Z UBN1 UBR2 UBXN1 UBXN2B UFC1 ULK1 UNC119 UNC13D UNC93B1 UPP1 UQCRB URI1 USP10 USP15 USP25 USP32 USP4 USP46 USP8 UTRN UVRAG UXT VAMP3 VASP VAV1 VAV3 VCAN VDAC2 VEGFA VEGFB VMP1 VNN2 VPS13B VPS8 VSIR WARS1 WAS WASHC4 WDFY3 WDR1 WDR11 WDR26 WHAMM WIPF1 WSB1 WTAP WWP2 XAF1 XPO6 YBX3 YTHDF3 YWHAH YWHAQ ZBTB43 ZBTB7A ZC3H12D ZDHHC20 ZEB2 ZFAND5 ZFAND6 ZFHX3 ZFP36 ZFP36L1 ZFP36L2 ZFYVE16 ZMIZ1 ZNF106 ZNF207 ZNF217 ZNF267 ZNF281 ZNF385A ZNF467 ZNF516 ZNFX1 ZSWIM6 ZYX
Column: pnas.2221007120.sd02.xlsx-Th17-gene
Caption: Dataset S02 (XLSX)  Click here for additional data file

Paper: PMC10293805 (part 3 of 24)
